Paper: PMC7654420
Gene lists read by software from the paper's tables and supplementary files (Rummagene). Names were converted to human gene symbols, whatever the organism studied; row order is not kept.

Column: IID3-8-713.nxml--IRG1
Caption: group. The clinical data of these two data sets are shown in Table 1. **2**  IRGPs signatureMUC5ACDKK1METSSTR1APLNRCD79APIK3R5PRKCBZAP70ZYXCCL23AGTIL20RBFGRIL22RA1RARBTGFA
Genes (15): CXCL11, AGER, CD1C, IL1A, IRF3, EREG, PPARG, OAS1, GMFB, PLAU, ICAM1, CHGA, CD1D, CXCL9, ERAP2

Column: IID3-8-713.nxml--IRG2
Caption: group. The clinical data of these two data sets are shown in Table 1. **2**  IRGPs signatureMUC5ACDKK1METSSTR1APLNRCD79APIK3R5PRKCBZAP70ZYXCCL23AGTIL20RBFGRIL22RA1RARBTGFA
Genes (17): ZYX, RARB, TGFA, IL20RB, IL22RA1, MUC5AC, PIK3R5, AGT, MET, SSTR1, CCL23, DKK1, ZAP70, FGR, APLNR, CD79A, PRKCB
